Paper: PMC13724222 (part 2 of 3)
Source: Rummagene, which extracts columns of genes from supplementary tables. Genes are given as human symbols even where the study used another organism, and not in the table's order.

Column: ACEL-25-e70796-s002.csv--LTA
Genes (1182): ABCC4 ABI1 ACACA ACBD3 ACE ACKR3 ACKR4 ACOX3 ACTB ACTG1 ACTN1 ACTN4 ACTR10 ACTR1A ACTR1B ACTR3 ACVR1 ACVR1B ACVR2A ACVRL1 ADAM17 ADCY3 ADCY7 ADIPOR2 ADORA2B ADRA1D AFDN AHNAK AIFM2 AKT1 AKT1S1 AKT2 AKT3 ANAPC1 ANAPC10 ANAPC11 ANAPC2 ANAPC5 ANAPC7 ANGPT1 ANK3 ANXA2 APAF1 APC ARAF ARAP3 ARF1 ARF6 ARHGAP35 ARHGAP5 ARHGEF1 ARHGEF12 ARL8A ARL8B ARPC1A ARPC1B ARPC2 ARPC3 ARPC4 ARPC5 ARPC5L ARRB2 ASPH ATF6B ATM ATP2A2 ATP2B1 ATP2B4 ATP6AP1 ATP6V0A2 ATP6V0B ATP6V0C ATP6V0D1 ATP6V0E2 ATP6V1B2 ATP6V1F ATR AXIN1 B2M BAD BAG2 BAIAP2 BAK1 BAX BBC3 BCAR1 BCL2 BCL2L1 BDKRB1 BDKRB2 BDNF BID BIRC2 BIRC5 BMP2 BMP4 BMP6 BMPR1A BMPR2 BRAF BRK1 BST2 BUB1B BUB3 C1R C1S C2 C3 C5 CAB39 CACNA1C CACNA2D1 CACNA2D3 CACNB3 CACNG7 CALM3 CALR CAMK2D CAMK4 CANX CAPN1 CAPN2 CASP1 CASP3 CASP4 CASP8 CAV1 CBL CCL28 CCNA2 CCNB2 CCND2 CCND3 CCNE1 CCNE2 CCNG1 CCNG2 CD14 CD2AP CD40 CD44 CDC20 CDC23 CDC25B CDC27 CDC42 CDK2 CDK4 CDKN1A CDKN2A CDKN2C CFB CFD CFI CFL1 CFL2 CHD4 CHEK1 CHEK2 CHRNA5 CHRNB1 CKAP4 CLTB CLTC CLTCL1 COL1A1 COL1A2 COL4A1 COL4A2 COL4A5 COL6A1 COL6A2 COL6A3 COP1 CPT1A CREB1 CREB3 CREB3L1 CREB3L2 CREB3L4 CRTC3 CSE1L CSF2RB CSNK1A1 CTNNB1 CTTN CUL1 CXCL14 CXCL16 CXCL8 CYFIP1 CYTH1 CYTH2 DAXX DCTN1 DCTN2 DCTN3 DCTN4 DCTN5 DCTN6 DDB1 DDB2 DDOST DDX3X DERL1 DIAPH1 DIAPH2 DIAPH3 DLG1 DLG3 DNAJA1 DNAJB1 DNAJB11 DNAJB12 DNAJC10 DNAJC5 DNM2 DOCK1 DROSHA DUSP1 DUSP16 DUSP2 DUSP5 DUSP8 DVL1 DVL2 DYNC1I2 DYNC2H1 DYNC2LI1 DYNLL1 DYNLL2 DYNLRB1 DYNLT1 DYNLT3 E2F1 E2F2 ECSIT EDA EDA2R EDEM1 EDEM2 EDEM3 EDNRA EEF2 EEF2K EFNA4 EGFR EGR3 EI24 EIF2AK1 EIF2AK2 EIF2AK3 EIF2AK4 EIF2B1 EIF2B4 EIF2S1 EIF4B EIF4EBP1 ELAVL1 ELK4 ELMO2 ELMO3 ENAH EP300 EPHA2 EPOR ERBB2 ERLEC1 ERN1 ERO1A ERO1B ERP29 ESPL1 ETS1 EXOC4 EXOC5 EZR F2R F2RL1 F2RL2 FADD FAS FASN FAU FBXO2 FBXO22 FDPS FGD1 FGF2 FGF5 FGF7 FGFR2 FGFR3 FHOD1 FLNA FLNB FLNC FLT1 FN1 FOS FOSL1 FYCO1 FZD1 FZD2 FZD4 FZD6 FZD7 FZD8 G6PC3 GABRA5 GADD45A GADD45B GADD45G GANAB GAPDH GCC2 GDF10 GDF11 GDF15 GDNF GHR GIT1 GIT2 GLI1 GNA11 GNA12 GNAI1 GNAI2 GNAI3 GNG12 GORAB GPC1 GPR156 GPS2 GRB2 GRIA3 GRIN3B GRM4 GSDMD GYS1 HBEGF HCFC2 HDAC1 HDAC2 HES1 HES4 HES6 HIF1A HLA-A HLA-B HLA-C HLA-DMA HLA-DPA1 HLA-DRA HLA-DRB1 HLA-E HLA-F HMGCR HRAS HRH1 HSP90AA1 HSP90AB1 HSP90B1 HSPA1A HSPA1B HSPA2 HSPA5 HSPA8 HSPB1 HSPBP1 HSPG2 HYOU1 IFIH1 IFNAR1 IFNAR2 IFNGR1 IFNGR2 IGFBP3 IKBKG IL10RB IL12A IL13RA1 IL13RA2 IL15 IL15RA IL16 IL17D IL17RA IL17RB IL17RC IL17RE IL1R1 IL1RAP IL20RA IL20RB IL23A IL32 IL33R IL36R IL6 IL6R IL6ST IL7 ILK INHBB IQGAP1 IQGAP3 IRAK1 IRAK4 IRF3 IRF7 IRF9 ISG15 ITGA10 ITGA3 ITGA4 ITGA5 ITGA6 ITGA7 ITGAE ITGAV ITGB1 ITGB3 ITGB4 ITGB8 ITPKA JAK1 JAK2 JMJD7-PLA2G4B JUN KAT2A KAT5 KIF5A KIF5B KITLG KLC2 KLC3 KLC4 KPNA1 KPNA3 KPNA4 KRAS KRT18 KRT19 KRT34 LAMA4 LAMA5 LAMB3 LAMC1 LAMC2 LAT LDLR LEP LEPR LFNG LIFR LIMK1 LIMK2 LIPE LLGL1 LMAN1 LMAN2 LTBR LY96 M6PR MAD1L1 MAD2L1 MAD2L2 MAGI1 MAML1 MAML2 MAN1A1 MAN1A2 MAN1B1 MAP2K1 MAP2K2 MAP2K4 MAP2K5 MAP2K6 MAP2K7 MAP3K11 MAP3K14 MAP3K2 MAP3K20 MAP3K4 MAP3K5 MAP3K6 MAP3K7 MAP3K8 MAP4K2 MAP4K3 MAPK1 MAPK12 MAPK13 MAPK14 MAPK7 MAPK8IP3 MAPK9 MAPKAPK2 MAPKAPK5 MARCHF6 MASP1 MASP2 MBTPS1 MBTPS2 MC1R MC4R MDM2 MDM4 MECOM MET MMP1 MOGS MSN MST1 MSTN MX1 MX2 MYC MYH9 MYL5 MYL9 MYLK MYLK4 MYO6 NCEH1 NCKAP1 NF1 NFE2L2 NFKB1 NFKB2 NFKBIB NFX1 NGF NGLY1 NLK NMB NOD1 NOS3 NOTCH1 NOTCH2 NOTCH3 NPLOC4 NR3C1 NRAS NRP1 NSFL1C NUDT16L1 OAS2 OAS3 ORAI1 ORAI2 OXTR P2RY1 P2RY11 P2RY6 P4HB PAK1 PAK2 PAK4 PARD3 PCK2 PCNA PDCD4 PDE10A PDE1A PDE3A PDE4D PDGFA PDGFRA PDIA3 PDIA4 PDIA6 PDPK1 PENK PERP PFKFB3 PFKFB4 PFKL PFKP PFN1 PGF PHKA1 PHKA2 PHKB PHKG2 PIDD1 PIK3C2A PIK3C2B PIK3C3 PIK3CA PIK3CB PIK3R1 PIK3R2 PIK3R3 PIKFYVE PIP4K2C PIP5K1A PIP5K1C PKM PKN1 PKN2 PLAUR PLCB1 PLCB3 PLCG1 PLCG2 PLD2 PLEKHM1 PLEKHM2 PML PODXL POLB POU2F1 POU2F2 PPARA PPIF PPM1A PPM1D PPP1CA PPP1CB PPP1R12A PPP1R12B PPP1R12C PPP2CB PPP2R1B PPP2R2A PPP2R2D PPP2R3A PPP2R5A PPP2R5D PPP2R5E PPP3CA PPP3CB PPP3CC PPP3R1 PPP5C PREB PRKAA1 PRKAB2 PRKACA PRKACB PRKAG2 PRKCA PRKCI PRKCSH PRKCZ PRLR PRSS3 PSEN1 PSMC1 PTCH1 PTEN PTGER3 PTGIR PTGS2 PTK2 PTPN11 PTTG1 PXN PYCARD RAB10 RAB11B RAB14 RAB5A RAB5B RAB5C RAB7A RAB8A RAB9A RAB9B RAC1 RAC2 RAC3 RAD23A RAD23B RAF1 RALA RAN RANBP1 RANBP3 RAP1B RAPGEF2 RAPGEF3 RASA1 RASA2 RB1 RBAK RBL1 RBL2 RBX1 RCHY1 RDX RELA RELN RFNG RHOA RHOG RHOJ RILP RIPK1 RIPK3 RNASEL RNF5 ROCK1 ROCK2 RPL11 RPL12 RPL14 RPL18 RPL18A RPL19 RPL23 RPL24 RPL26 RPL26L1 RPL27 RPL27A RPL28 RPL29 RPL3 RPL31 RPL32 RPL34 RPL35 RPL36 RPL36A RPL36AL RPL37 RPL38 RPL39 RPL4 RPL5 RPL6 RPL7A RPL8 RPL9 RPLP1 RPLP2 RPN1 RPN2 RPS10 RPS11 RPS12 RPS14 RPS15 RPS15A RPS16 RPS18 RPS19 RPS2 RPS20 RPS21 RPS23 RPS24 RPS25 RPS26 RPS27 RPS27L RPS28 RPS29 RPS3 RPS6 RPS6KA1 RPS6KA3 RPS6KA4 RPS6KA5 RPS6KA6 RPS6KB1 RPS6KB2 RPS8 RPS9 RPTOR RRAS RRAS2 RRBP1 RRM2B RSL24D1 S1PR1 S1PR3 SCARB1 SCD SCD5 SCN2A SCRIB SDC1 SDC4 SEC13 SEC23A SEC23B SEC24A SEC24B SEC24C SEC24D SEC61B SEC63 SEL1L SELENOS SELPLG SEPTIN11 SEPTIN2 SEPTIN6 SEPTIN9 SESN1 SESN3 SHC1 SHC4 SHISA5 SIAH1 SIL1 SIRT1 SIVA1 SKAP2 SKP1 SLC25A4 SLC25A5 SLC27A5 SLC2A1 SLC4A2 SLC4A4 SLC8A1 SLC9A3 SMAD3 SMAD4 SMO SNX18 SNX33 SNX9 SOCS3 SOS1 SOS2 SP100 SPHK1 SPHK2 SRC SREBF1 SRF SRSF5 SRSF6 SRSF8 SSH1 SSR2 SSR3 SSR4 SSTR1 STAT1 STAT2 STEAP3 STING1 STK11 STK3 STMN1 STRADA STT3A STT3B STUB1 STX10 SYVN1 TAB1 TAB2 TAB3 TADA3 TAOK1 TAOK2 TAPBP TAS2R20 TBC1D1 TBK1 TBP TBXA2R TCF3 TCF7L1 TCF7L2 TCIRG1 TEK TFAP4 TGFB1 TGFB2 TGFB3 TGFBR1 TGFBR2 THBS1 THBS2 TICAM1 TIMP3 TIRAP TLN1 TLN2 TLR3 TLR4 TLR5 TMSB4X TNC TNFRSF10A TNFRSF10B TNFRSF10C TNFRSF11B TNFRSF14 TNFRSF1B TNFSF10 TNFSF12 TNFSF13 TNFSF13B TNFSF4 TP53I3 TRADD TRAF2 TRAF3 TRAF6 TRAM1 TRRAP TSC1 TSC2 TSPO TUBA1A TUBA1B TUBA1C TUBA4A TUBB TUBB2A TUBB2B TUBB3 TUBB4B TUBB6 TUBG1 TUSC3 TXN TXN2 TXNDC5 TYK2 UBA52 UBE2D3 UBE2G1 UBE2J1 UBE2J2 UBE3A UBE4B UBQLN1 UBQLN4 UBR4 UBXN1 UBXN4 UBXN6 UFD1 UGGT1 UGGT2 ULK1 VAC14 VASP VAV2 VAV3 VCL VCP VDAC1 VDAC2 VDAC3 VEGFA VEGFC VPS11 VPS16 VPS18 VPS39 VPS41 WASF2 WASF3 WASL WFS1 WNT2B WNT5A WNT9A XIAP XPO1 YWHAQ ZFP14 ZFP28 ZFP30 ZFP37 ZFP82 ZFP90 ZMAT3 ZNF10 ZNF112 ZNF12 ZNF132 ZNF133 ZNF136 ZNF14 ZNF140 ZNF141 ZNF155 ZNF160 ZNF169 ZNF17 ZNF180 ZNF181 ZNF189 ZNF195 ZNF2 ZNF205 ZNF208 ZNF211 ZNF212 ZNF214 ZNF221 ZNF222 ZNF223 ZNF224 ZNF225 ZNF226 ZNF227 ZNF229 ZNF23 ZNF230 ZNF233 ZNF234 ZNF235 ZNF248 ZNF25 ZNF250 ZNF253 ZNF254 ZNF256 ZNF257 ZNF26 ZNF267 ZNF268 ZNF273 ZNF275 ZNF283 ZNF284 ZNF302 ZNF304 ZNF311 ZNF320 ZNF324B ZNF331 ZNF333 ZNF337 ZNF33A ZNF33B ZNF347 ZNF350 ZNF354A ZNF354B ZNF37A ZNF383 ZNF398 ZNF404 ZNF41 ZNF415 ZNF416 ZNF417 ZNF419 ZNF420 ZNF425 ZNF426 ZNF429 ZNF43 ZNF430 ZNF431 ZNF432 ZNF433 ZNF436 ZNF439 ZNF44 ZNF440 ZNF441 ZNF443 ZNF454 ZNF461 ZNF468 ZNF470 ZNF471 ZNF480 ZNF484 ZNF486 ZNF490 ZNF506 ZNF510 ZNF514 ZNF517 ZNF527 ZNF528 ZNF529 ZNF540 ZNF543 ZNF546 ZNF548 ZNF550 ZNF554 ZNF555 ZNF557 ZNF558 ZNF559 ZNF561 ZNF563 ZNF564 ZNF565 ZNF566 ZNF567 ZNF568 ZNF57 ZNF570 ZNF571 ZNF573 ZNF578 ZNF582 ZNF583 ZNF585A ZNF585B ZNF589 ZNF595 ZNF596 ZNF597 ZNF600 ZNF605 ZNF606 ZNF607 ZNF610 ZNF613 ZNF614 ZNF615 ZNF616 ZNF620 ZNF621 ZNF624 ZNF630 ZNF641 ZNF658 ZNF662 ZNF665 ZNF667 ZNF670 ZNF671 ZNF680 ZNF682 ZNF684 ZNF688 ZNF7 ZNF700 ZNF708 ZNF709 ZNF713 ZNF717 ZNF721 ZNF727 ZNF736 ZNF737 ZNF74 ZNF746 ZNF761 ZNF763 ZNF765 ZNF766 ZNF768 ZNF773 ZNF777 ZNF780A ZNF780B ZNF786 ZNF79 ZNF790 ZNF791 ZNF793 ZNF799 ZNF8 ZNF805 ZNF808 ZNF81 ZNF813 ZNF814 ZNF816 ZNF83 ZNF836 ZNF84 ZNF841 ZNF845 ZNF846 ZNF875 ZNF91 ZSCAN32 ZYX

Column: ACEL-25-e70796-s002.csv--RNAAgeCalc
Genes (1455): AAGAB AAR2 AATF ABCA10 ABCA6 ABCA8 ABCD4 ABCF1 ABRAXAS2 ABT1 ACAD11 ACAP1 ACAP3 ACBD4 ACD ACOT2 ACOX1 ACP2 ACP6 ACSL3 ACSS3 ACTR2 ADAMTS10 ADAMTSL2 ADM ADO ADORA2A ADSL AEBP1 AFG2A AFG3L2 AGAP3 AGAP6 AGGF1 AGPS AHCYL1 AIFM1 AIFM2 AIMP1 AKAP1 AKAP17A AKAP8L AKIRIN1 ALAS1 ALDH1A1 ALDH6A1 ALG1 ALG11 ALG3 AMT AMY2B ANAPC13 ANGPTL6 ANKDD1A ANKRD13D ANKRD16 ANKRD36 ANKRD36B ANKRD37 ANKS3 ANKUB1 ANKZF1 ANXA2R AP3B1 AP3M1 AP5B1 AP5M1 APEH APEX1 APEX2 API5 APOBEC3D APOD APOL3 AQR ARAP2 ARAP3 ARCN1 ARF3 ARFGAP1 ARHGAP15 ARHGAP21 ARHGAP22 ARHGAP33 ARHGAP35 ARHGEF7 ARPC4-TTLL3 ARPIN-AP3S2 ARRDC2 ASB8 ASF1A ASH2L ASPN ASTE1 ATF3 ATG12 ATG16L2 ATG3 ATG4B ATG7 ATM ATMIN ATP10D ATP2A2 ATP2C1 ATP5F1A ATP5F1B ATP5F1C ATP5PB ATP5PF ATP6V0E1 ATP6V1D ATP9A ATPAF1 ATXN1L ATXN2L ATXN3 ATXN7 ATXN7L3B AZIN2 B2M BABAM2 BAG5 BBC3 BCDIN3D BCO2 BECN1 BEND3 BEX5 BGN BHLHE22 BHLHE40 BHLHE41 BLOC1S3 BLTP2 BOC BRCC3 BST2 BTG1 BTN2A2 BTN3A1 BYSL BZW2 C12orf43 C12orf57 C14orf119 C16orf89 C17orf67 C1GALT1C1 C1QTNF12 C1QTNF5 C1S C1orf35 C2 C20orf203 C22orf23 C2CD4B C5orf22 C6orf47 C6orf62 C6orf89 C7 C7orf25 CACNB1 CANT1 CAPN12 CAPRIN2 CARD11 CBLL1 CBLN3 CCDC102A CCDC146 CCDC154 CCDC30 CCDC43 CCDC71 CCL5 CCN1 CCN6 CCNE1 CCNJ CCNL1 CCNL2 CCNY CCS CCT2 CCT5 CD247 CD40 CD69 CD7 CDC123 CDC23 CDC37 CDC42EP5 CDH13 CDHR3 CDK11A CDK17 CDK5RAP3 CDK9 CDKN1B CDKN2A CEBPZ CELSR3 CENATAC CENPN CENPT CEP112 CEP131 CEP152 CEP290 CEP44 CEP57 CEP57L1 CEP95 CFAP44 CFAP45 CFAP70 CFAP91 CHAMP1 CHCHD1 CHCHD7 CHD4 CHD8 CHIC1 CHORDC1 CHP1 CHRD CHTF8 CHUK CHURC1 CIAO1 CIAPIN1 CIMIP2A CLASRP CLCN3 CLDN15 CLDN5 CLEC1A CLEC2B CLEC2D CLEC4A CLIC2 CLK1 CLP1 CLPTM1 CLPTM1L CLPX CLTC CMTM3 CNIH3 CNIH4 CNOT1 CNOT11 CNOT3 CNPPD1 COA1 COA7 COIL COL13A1 COL16A1 COL21A1 COLEC11 COLGALT2 COMMD5 COP1 COPB1 COPB2 COPG1 COPG2 COPS3 COPS4 COX10 COX20 COX5A COXFA4L2 CP CPLX1 CPSF2 CPSF3 CPT2 CRABP2 CREBRF CRIP1 CRMP1 CRNKL1 CROCC CSE1L CSNK1E CSNK2A1 CSNK2A3 CSTF1 CSTF2T CTDSPL2 CTNNB1 CTR9 CUL2 CUL3 CXCL12 CXCL14 CXCL9 CXCR4 CYB561D1 CYCS CYGB CYP21A2 CYS1 CYTIP D2HGDH DAG1 DARS2 DBP DBR1 DCAF11 DCAF7 DCLRE1A DCN DCTN5 DCUN1D5 DDAH2 DDB1 DDB2 DDIT3 DDX1 DDX28 DDX52 DENND4B DEPP1 DGKE DHDDS DHRS7B DHTKD1 DHX32 DHX33 DHX8 DIP2A DIRAS3 DLAT DLD DLL1 DLL4 DMTF1 DNAAF2 DNAJC14 DNAJC30 DOCK6 DOLK DPH2 DPH3 DPH7 DPT DRD4 DRG1 DSCAML1 DSG2 DSTYK DUSP1 DUSP2 DXO DYNLT2 DZIP1 E2F5 E2F6 EBNA1BP2 ECHDC2 ECM1 EDA2R EDC3 EEF2KMT EFEMP2 EFS EGFL8 EHD4 EID2 EIF1AD EIF2A EIF2S1 EIF4E2 EIF4H EIF5 ELAC1 ELMO1 ELOA ELP3 EMC1 EMC3 EMC6 EMP3 ENC1 ENGASE ENO2 EPB41L4B EPHA3 EPM2AIP1 EPOR EPRS1 ERAL1 ERAP2 ERC1 ERLIN2 EVC2 EXD3 EXO5 EXOC8 EXOSC10 EXOSC4 EYA4 EZH1 F2R FABP3 FADD FAF2 FAHD1 FAM111A FAM168B FAM193B FAM229A FAM32A FAM50A FANCL FARSA FAS FASTKD2 FASTKD3 FASTKD5 FBLN5 FBLN7 FBXL18 FBXO17 FBXO24 FBXO38 FBXO44 FBXO45 FBXW7 FCF1 FCHSD1 FECH FEM1A FEN1 FES FGF14 FGF17 FGFR1OP2 FH FITM2 FKBP8 FKBPL FLT3LG FLYWCH1 FMNL1 FMNL2 FMO2 FMO3 FTSJ3 FXYD2 FYN FZD5 G3BP2 GABBR1 GAK GART GAS6 GATAD1 GATAD2B GATB GBP1 GBP4 GBP5 GCC1 GCDH GCOM1 GDE1 GDF15 GDI1 GDI2 GDPD3 GEM GEMIN6 GEMIN7 GET3 GFM1 GGT7 GHITM GIMAP5 GLRX3 GLT8D2 GLYR1 GMPR2 GNE GNLY GNPNAT1 GNRH1 GOLGA8N GOSR1 GPATCH3 GPATCH4 GPHN GPN1 GPN2 GPSM1 GRAMD2B GRIN3B GRSF1 GRWD1 GSDMD GSK3B GSPT1 GSPT2 GSR GSTM2 GTF2E1 GTF3C4 GTF3C6 GUK1 H1-0 H2AC18 H2AC19 H2BC18 H2BC21 H2BC5 HACD2 HACE1 HADH HADHB HARBI1 HAT1 HAUS7 HBA1 HBA2 HBB HCCS HDAC2 HDAC7 HENMT1 HFE HGF HIF1AN HK1 HLA-B HLA-C HLA-DMA HLA-DPB1 HLA-F HLX HMBOX1 HMGCR HMGN4 HMOX2 HNRNPA3 HNRNPH1 HNRNPUL2 HOMEZ HPS6 HSD17B7 HSF4 HSPA4 HSPA6 HTRA1 HYI HYLS1 IARS2 ICMT IDI2 IDUA IER5L IFI27L2 IFI44 IFITM1 IFT70A IGF2 IGIP IKBKB IL10RA IL15 IL17D ILF2 IMMT INKA2 INPP5D INPP5E INS-IGF2 INTS5 INVS IPO4 IRF2BP2 IRF3 ISG20 ISLR ITGA10 ITGBL1 ITK ITM2A JAGN1 JAK1 JDP2 JMJD4 JMJD7-PLA2G4B JPT2 JUN JUND KAT2A KATNBL1 KAZN KBTBD4 KBTBD6 KCNRG KCTD2 KCTD20 KDM3B KHDC4 KIAA1328 KIAA1755 KIAA2013 KIF1C KIF7 KIFBP KLC1 KLF2 KLF6 KLHDC1 KLHDC10 KLHL11 KLHL18 KLRD1 KMT5C KNSTRN KPNA2 KPNA4 KPNA5 KRABD5 KTI12 L3MBTL4 LAG3 LANCL2 LARP1 LBHD1 LCAT LCLAT1 LCMT2 LEMD2 LENG8 LIME1 LLPH LMNB1 LMO3 LOC730098 LRRC37A3 LRRC37B LRRC47 LRRC70 LRRC75B LRRC8D LRRK2 LRRN4CL LSMEM1 LSP1 LTBP2 LTBP3 LTBP4 LUC7L LUC7L3 LUM LUZP1 LY6G5B LYSET MACIR MACROH2A2 MAD2L1BP MAFK MAIP1 MAK16 MAN2C1 MANSC1 MAP10 MAP3K7CL MAP4K5 MAPK1 MAPK8IP3 MARS2 MAX MCAT MCM3 MCTS1 MDH1 MDH2 MDK ME2 MEAK7 MED1 MED18 MED19 MED20 MEF2B MEGF6 MEI1 METAP2 METTL13 METTL17 METTL2A METTL2B MFAP1 MFAP2 MFAP3 MFAP4 MFRP MGP MIA3 MIB2 MICA MICALL2 MICU3 MIEF1 MIPEP MITD1 MLEC MLYCD MMAA MMADHC MMGT1 MMP2 MMP23B MMRN2 MMUT MNS1 MOB4 MOCS3 MON1B MORC4 MOV10 MPHOSPH10 MPZL2 MRC2 MRM2 MRM3 MRPL13 MRPL15 MRPL3 MRPL35 MRPL36 MRPL44 MRPL45 MRPL46 MRPS10 MRPS11 MRPS12 MRPS16 MRPS17 MRPS18B MRPS18C MRPS2 MRPS22 MRPS23 MRPS33 MRPS35 MS4A14 MS4A7 MSANTD4 MSL3B MSMP MSRB1 MTCH2 MTF1 MTF2 MTIF2 MTNAP1 MTOR MTRES1 MTRR MUC20 MUL1 MX2 MXD1 MXRA8 MYBL1 MYCT1 MYO15A MYO15B MYO9B MYORG N4BP2L1 NAA20 NAALAD2 NACA NACC1 NANP NAPB NARS1 NAT9 NCKAP1 NCKIPSD NCOA4 NCSTN NDC1 NDUFAB1 NDUFAF1 NDUFB5 NDUFB6 NDUFC2 NDUFS1 NEFH NEGR1 NEIL1 NENF NFKBID NFU1 NHLRC1 NIF3L1 NIP7 NIPA2 NKAPL NKTR NLN NLRC5 NLRX1 NME3 NME6 NMNAT1 NOA1 NOL11 NOMO1 NOMO3 NOP14 NOP9 NOPCHAP1 NOX4 NPDC1 NPHP3 NPIPB11 NPIPB13 NPIPB3 NPIPB6 NPIPB9 NPRL2 NR1D1 NR4A1 NR4A2 NRBF2 NRIP1 NSF NSUN4 NSUN6 NTM NUDT17 NUDT19 NUP37 NUP62 NUP88 NUP93 ODC1 ODF2L OGDH OGFR OPA3 ORMDL2 OSBP OSBPL11 OSBPL7 OSGEP OVGP1 OXER1 P2RX7 P3H1 P3H3 PABPN1 PAGR1 PAICS PAIP2 PAK1IP1 PAN2 PARP1 PARP10 PARP12 PARP14 PARP2 PARS2 PATL2 PAXBP1 PAXX PBDC1 PCDH9 PCDHA1 PCDHA10 PCDHA11 PCDHA12 PCDHA13 PCDHA2 PCDHA3 PCDHA4 PCDHA5 PCDHA6 PCDHA7 PCDHA8 PCDHA9 PCDHAC1 PCDHAC2 PCDHB10 PCDHB14 PCDHB16 PCDHB2 PCDHB4 PCDHB7 PCDHB9 PCNX2 PCOLCE PDCD1LG2 PDCD2 PDCD6 PDE12 PDE1A PDE1C PDGFRL PDHB PDHX PDZD7 PER1 PEX11A PEX11B PFDN5 PGAM1 PGAM4 PGBD4 PGRMC2 PHAX PHB1 PHC1 PHF1 PHF11 PHF23 PHLDA3 PI16 PIDD1 PIGM PIGS PIK3IP1 PIK3R4 PIP4K2C PJVK PLA2G4B PLAA PLAC9 PLAGL2 PLCG1 PLEKHA1 PLEKHA8 PLEKHB2 PLGLB1 PLGLB2 PLK2 PLPP6 PLRG1 PLSCR4 PLXDC1 PLXNA3 PML PNISR PNN PNO1 PODN POFUT2 POLE3 POLM POLR1A POLR1B POLR1F POLR2D POLR3B POMT1 POP1 POP4 POU2F1 POU6F1 PPCS PPIL1 PPM1G PPOX PPP1CA PPP1R3D PPP1R8 PPP3CC PPP6C PRDM4 PRDM5 PREP PREX2 PRKAG1 PRKAR2A PRKD2 PRMT5 PRMT6 PRORP PRPF19 PRPF39 PRPF6 PRRX1 PRSS53 PSEN1 PSKH1 PSMA1 PSMA2 PSMA4 PSMA5 PSMB2 PSMB5 PSMB6 PSMB9 PSMC2 PSMD1 PSMD12 PSMD14 PSMD7 PSMD8 PSME3 PTCHD4 PTGFR PTN PTRH2 PUF60 PYHIN1 QNG1 QRSL1 QTGAL QTRT1 RAB24 RAB3IL1 RAB7A RABL3 RADX RALGAPB RAMAC RAN RANBP6 RAPGEF3 RAPGEF5 RARRES2 RASA2 RASAL3 RASGRF2 RASGRP1 RASSF1 RBBP4 RBM12 RBM15B RBM33 RBM5 RBM6 RBPJ REC8 REST RETREG2 RETSAT RFT1 RFX3 RGP1 RGS1 RGS11 RHBDF1 RHPN1 RIC8A RICTOR RIMKLB RIOK2 RIOX1 RIPK1 RLF RMP24 RNF112 RNF121 RNF123 RNF139 RNF166 RNF20 RNF26 RNF6 RNLS RNPC3 ROBO3 RPA1 RPL10 RPL13 RPL18 RPL21 RPL34 RPL35 RPL35A RPL7L1 RPP25L RPS11 RPS15 RPS19 RPS6 RPUSD2 RRAGA RRM1 RRP15 RRS1 RTCB RTL10 RTL6 RTN3 RUNDC1 RUVBL1 SACM1L SAFB2 SAP25 SAXO4 SCAMP3 SCARF2 SCN2A SCO1 SDAD1 SDCCAG8 SDR39U1 SEC23B SENP3 SEPHS2 SERHL2 SETBP1 SETD5 SF3B4 SFI1 SFRP2 SFSWAP SFT2D3 SH2D2A SHFL SHISA3 SHOC2 SIN3B SLC12A4 SLC15A3 SLC25A20 SLC25A23 SLC25A29 SLC25A44 SLC26A6 SLC27A4 SLC2A3 SLC30A6 SLC31A1 SLC35A2 SLC35A4 SLC35C1 SLC35E1 SLC38A6 SLC39A9 SLC4A1AP SLC61A1 SLC6A1 SLCO4A1 SLFN11 SMARCA5 SMC3 SMCR8 SMG8 SMG9 SMPD3 SMPD4 SMU1 SNAP29 SND1 SNIP1 SNRNP70 SNRPA1 SNRPB2 SNX2 SNX4 SOCS6 SOCS7 SOX17 SP100 SP140 SP140L SPATA18 SPATA2 SPATA21 SPATA7 SPEF2 SPG7 SPRING1 SPRTN SPRY1 SPTY2D1 SRGAP2 SRGAP2B SRGAP2C SRP72 SRPRB SRR SRRD SRRM1 SRSF1 SRSF5 SSBP4 SSPN STARD10 STARD3 STARD7 STC1 STEAP2 STEEP1 STOML2 STRADA STRAP STRBP STX16 STX4 SUGP2 SUMO2 SUPT16H SYNCRIP TACO1 TAF1D TAMALIN TAS2R20 TATDN1 TATDN3 TAX1BP1 TBCC TBX19 TCF4 TCIM TCIRG1 TCP10L TENM1 TENT4A TES TEX261 TFAM TFB2M TFCP2 TFIP11 TGFB1 TGFBRAP1 THAP11 THBS3 THOC1 THUMPD2 THUMPD3 TIAL1 TIGD6 TIMCC TIMM17A TIMM23 TIPRL TIRAP TM2D2 TM9SF1 TM9SF2 TMC8 TMCO1 TMEM102 TMEM116 TMEM127 TMEM164 TMEM176A TMEM177 TMEM184C TMEM185B TMEM186 TMEM192 TMEM200B TMEM209 TMEM243 TMEM53 TMEM63A TMX2 TNFAIP3 TNFRSF10B TNFRSF14 TNPO3 TNXB TOE1 TOMM70 TOP3B TOR1A TOR1B TP53RK TPMT TRAF1 TRAF5 TRAPPC2 TRAPPC4 TREX2 TRIM22 TRIM4 TRIM73 TRIP12 TRMT10C TRMT5 TRMT6 TRO TRUB2 TSFM TSHZ2 TSHZ3 TSN TSNAXIP1 TSPYL1 TSPYL5 TSR1 TST TTC1 TTC14 TTI1 TTI2 TTLL12 TTLL3 TUBA1C TUBB1 TUBB4B TUBE1 TUFM TULP3 TVP23C TVP23C-CDRT4 TWNK TXNDC9 TYK2 TYW2 UBA7 UBAP1L UBC UBE2B UBE2L3 UBE3C UBLCP1 UBQLN2 UCKL1 UMPS UNC119B UQCC4 UQCRFS1 URB2 USP10 USP19 USP36 USP38 USP5 USP9X UTP11 UTP14A UTP14C UTP15 UTP23 UTP25 UTP3 VAC14 VANGL1 VAPB VCAM1 VCP VCPIP1 VEGFC VGLL4 VIRMA VKORC1L1 VMA12 VPS18 VPS25 VPS26C VPS33A VPS35 VPS4B VTA1 VWCE WAPL WASHC5 WDPCP WDR12 WDR3 WDR46 WDR82 WNT11 WSB1 WSB2 XRCC3 XRCC5 XRCC6 XRN2 YIPF5 YKT6 YPEL3 YTHDF2 YTHDF3 YWHAB YWHAG ZAP70 ZBED1 ZBTB24 ZBTB3 ZBTB39 ZBTB42 ZBTB6 ZBTB9 ZC3H13 ZC3H4 ZC3H6 ZC3HC1 ZCCHC3 ZDHHC5 ZFP3 ZFP36L1 ZGLP1 ZIK1 ZMAT2 ZMAT3 ZMYND10 ZNF134 ZNF160 ZNF200 ZNF213 ZNF224 ZNF239 ZNF251 ZNF266 ZNF268 ZNF276 ZNF281 ZNF408 ZNF41 ZNF445 ZNF483 ZNF490 ZNF511 ZNF518B ZNF519 ZNF540 ZNF549 ZNF551 ZNF571 ZNF587B ZNF621 ZNF622 ZNF629 ZNF669 ZNF676 ZNF680 ZNF689 ZNF692 ZNF696 ZNF697 ZNF747 ZNF76 ZNF778 ZNF789 ZNF83 ZNF830 ZNF841 ZNF91 ZNHIT2 ZRSR2 ZSCAN29 ZSWIM1 ZW10

Column: ACEL-25-e70796-s002.csv--AMPK_signaling_pathway
Genes (61): ACACA ADIPOR2 AKT1 AKT1S1 AKT2 AKT3 CAB39 CCNA2 CPT1A CREB1 CREB3 CREB3L1 CREB3L2 CREB3L4 EEF2 EEF2K EIF4EBP1 ELAVL1 FASN G6PC3 GYS1 HMGCR LIPE MAP3K7 PCK2 PDPK1 PFKFB3 PFKFB4 PFKL PFKP PIK3CA PIK3CB PIK3R2 PIK3R3 PPP2CB PPP2R1B PPP2R2A PPP2R2D PPP2R3A PPP2R5A PPP2R5D PPP2R5E PRKAA1 PRKAB2 PRKAG2 RAB10 RAB11B RAB14 RAB8A RPS6KB1 RPS6KB2 RPTOR SCD SCD5 SIRT1 SREBF1 STK11 STRADA TBC1D1 TSC2 ULK1

Column: ACEL-25-e70796-s002.csv--Bacterial_invasion_of_epithelial_cells
Genes (44): ACTB ACTG1 ACTR3 ARPC1A ARPC1B ARPC2 ARPC3 ARPC4 ARPC5 ARPC5L BCAR1 CAV1 CBL CD2AP CLTB CLTC CLTCL1 CTTN DNM2 DOCK1 ELMO3 FN1 ILK ITGA5 ITGB1 MAD2L2 MET PIK3CA PIK3CB PIK3R2 PIK3R3 PTK2 PXN RHOA RHOG SEPTIN11 SEPTIN2 SEPTIN6 SEPTIN9 SHC1 SHC4 VCL WASF2 WASL

Column: ACEL-25-e70796-s002.csv--Bile_secretion
Genes (13): ABCC4 ADCY3 ADCY7 HMGCR LDLR NCEH1 PRKACA SCARB1 SLC27A5 SLC2A1 SLC4A2 SLC4A4 SLC9A3

Column: ACEL-25-e70796-s002.csv--Calcium_signaling_pathway
Genes (65): ADCY3 ADCY7 ADORA2B ADRA1D ASPH ATP2A2 ATP2B1 ATP2B4 BDKRB1 BDKRB2 CACNA1C CALM3 CAMK2D CAMK4 EDNRA EGFR ERBB2 F2R FGF2 FGF5 FGF7 FGFR2 FGFR3 FLT1 GDNF GNA11 HRH1 ITPKA MET MST1 MYLK MYLK4 NGF NOS3 ORAI1 ORAI2 OXTR PDGFA PDGFRA PHKA1 PHKA2 PHKB PHKG2 PLCB1 PLCB3 PLCG1 PPIF PPP3CA PPP3CB PPP3CC PPP3R1 PRKACA PRKCA PTGER3 SLC25A4 SLC25A5 SLC8A1 SPHK1 SPHK2 TBXA2R VDAC1 VDAC2 VDAC3 VEGFA VEGFC

Column: ACEL-25-e70796-s002.csv--cAMP_signaling_pathway
Genes (71): ABCC4 ACOX3 ADCY3 ADCY7 AFDN AKT1 AKT2 AKT3 ARAP3 ATP2A2 ATP2B1 ATP2B4 BAD BDNF BRAF CACNA1C CALM3 CAMK2D CAMK4 CREB1 CREB3 CREB3L1 CREB3L2 CREB3L4 EDNRA EP300 F2R GLI1 GNAI1 GNAI2 GNAI3 GRIA3 GRIN3B LIPE MAP2K1 MAP2K2 MAPK1 MAPK9 MYL9 NFKB1 ORAI1 OXTR PAK1 PDE10A PDE3A PDE4D PIK3CA PIK3CB PIK3R2 PIK3R3 PLD2 PPARA PPP1CA PPP1CB PPP1R12A PRKACA PTCH1 PTGER3 RAC2 RAC3 RAF1 RAP1B RAPGEF3 RELA RHOA ROCK1 ROCK2 RRAS2 SSTR1 VAV2 VAV3

Column: ACEL-25-e70796-s002.csv--Focal_adhesion
Genes (106): ACTB ACTG1 ACTN1 ACTN4 AKT1 AKT2 AKT3 ARHGAP35 ARHGAP5 BAD BCAR1 BIRC2 BRAF CAPN2 CAV1 CCND3 COL1A1 COL1A2 COL4A1 COL4A2 COL4A5 COL6A1 COL6A2 COL6A3 DIAPH1 DOCK1 EGFR ERBB2 FLNA FLNB FLNC FLT1 FN1 GRB2 HRAS ILK ITGA10 ITGA3 ITGA4 ITGA5 ITGA6 ITGA7 ITGAV ITGB1 ITGB3 ITGB4 ITGB8 LAMA4 LAMA5 LAMB3 LAMC1 LAMC2 MAP2K1 MAPK1 MAPK9 MET MYL5 MYL9 MYLK MYLK4 PAK1 PAK2 PAK4 PDGFA PDGFRA PDPK1 PGF PIK3CA PIK3CB PIK3R2 PIK3R3 PIP5K1A PIP5K1C PPP1CA PPP1CB PPP1R12A PPP1R12B PPP1R12C PRKCA PTK2 PXN RAC2 RAC3 RAF1 RAP1B RELN RHOA ROCK1 ROCK2 SHC1 SHC4 SOS1 SOS2 THBS1 THBS2 TLN1 TLN2 TNC VASP VAV2 VAV3 VCL VEGFA VEGFC XIAP ZYX

Column: ACEL-25-e70796-s002.csv--Hepatitis_B
Genes (77): AKT1 AKT2 AKT3 APAF1 ARAF ATF6B ATP6AP1 BAD BIRC5 BRAF CASP3 CCNA2 CCNE1 CCNE2 CDK2 CREB1 CREB3 CREB3L1 CREB3L2 CREB3L4 CXCL8 DDB1 DDX3X E2F1 E2F2 EGR3 EP300 FADD GRB2 HRAS HSPG2 IFNAR1 IKBKG IRAK1 IRAK4 IRF3 IRF7 JAK1 JAK2 KRAS MAP2K1 MAP2K2 MAP2K4 MAP2K7 MAP3K7 MAPK1 MAPK12 MAPK14 MAPK9 MYC NFKB1 NRAS PCNA PIK3CA PIK3CB PIK3R2 PIK3R3 PRKCA RAF1 RB1 RELA SMAD3 SMAD4 SOS1 SOS2 STAT1 TAB1 TGFB1 TGFB2 TGFBR1 TGFBR2 TICAM1 TIRAP TRAF3 TYK2 VDAC3 YWHAQ

Column: ACEL-25-e70796-s002.csv--Human_papillomavirus_infection
Genes (150): AKT1 AKT2 AKT3 APC ATP6AP1 ATP6V0A2 ATP6V0B ATP6V0C ATP6V0D1 ATP6V0E2 ATP6V1B2 ATP6V1F ATR AXIN1 BAD BAK1 CASP3 CCNA2 CCND3 CCNE1 CCNE2 CDK2 CDK4 CHD4 COL1A1 COL1A2 COL4A1 COL4A2 COL4A5 COL6A1 COL6A2 COL6A3 CREB1 CREB3 CREB3L1 CREB3L2 CREB3L4 CSNK1A1 DLG1 DLG3 DVL1 DVL2 E2F1 EGFR EIF4EBP1 EP300 FADD FN1 FZD1 FZD2 FZD4 FZD6 FZD7 FZD8 GRB2 HDAC1 HDAC2 HES1 HES4 HES6 HRAS IFNAR1 IKBKG IRF3 ISG15 ITGA10 ITGA3 ITGA4 ITGA5 ITGA6 ITGA7 ITGAV ITGB1 ITGB3 ITGB4 ITGB8 JAK1 KRAS LAMA4 LAMA5 LAMB3 LAMC1 LAMC2 LFNG LLGL1 MAGI1 MAML1 MAML2 MAP2K1 MAP2K2 MAPK1 NFKB1 NFX1 NOTCH1 NOTCH2 NOTCH3 NRAS PARD3 PIK3CA PIK3CB PIK3R2 PIK3R3 PKM PPP2CB PPP2R1B PPP2R2A PPP2R2D PPP2R3A PPP2R5A PPP2R5D PPP2R5E PRKACA PRKCI PRKCZ PSEN1 PSMC1 PTGS2 PTK2 PXN RAF1 RB1 RBL1 RBL2 RELA RELN RFNG RPS6KB1 RPS6KB2 SCRIB SOS1 SOS2 STAT1 TADA3 TBP TCF7L1 TCIRG1 THBS1 THBS2 TICAM1 TNC TRAF3 TSC2 TUBG1 TYK2 UBE3A UBR4 VEGFA WNT2B WNT5A WNT9A

Column: ACEL-25-e70796-s002.csv--Human_T-cell_leukemia_virus_1_infection
Genes (103): ADCY3 ADCY7 AKT1 AKT2 AKT3 ANAPC1 ANAPC10 ANAPC11 ANAPC2 ANAPC5 ANAPC7 ATF6B ATR BUB1B BUB3 CALR CANX CCNA2 CCNB2 CCND3 CCNE1 CCNE2 CDC20 CDC23 CDC27 CDK2 CDK4 CDKN2C CHEK1 CHEK2 CREB1 CREB3 CREB3L1 CREB3L2 CREB3L4 CRTC3 DLG1 E2F1 E2F2 ELK4 EP300 ESPL1 ETS1 FDPS FOSL1 GPS2 HRAS IKBKG JAK1 KAT2A KAT5 KRAS MAD1L1 MAD2L1 MAP2K1 MAP2K2 MAP2K4 MAP3K14 MAPK1 MAPK9 MYC NFKB1 NFKB2 NRAS NRP1 PIK3CA PIK3CB PIK3R2 PIK3R3 POLB PPP3CA PPP3CB PPP3CC PPP3R1 PRKACA PTTG1 RAN RANBP1 RANBP3 RB1 RELA SLC25A4 SLC25A5 SLC2A1 SMAD3 SMAD4 SRF TBP TCF3 TGFB1 TGFB2 TGFBR1 TGFBR2 TLN1 TLN2 TRRAP TSPO VAC14 VDAC1 VDAC2 VDAC3 XIAP XPO1

Column: ACEL-25-e70796-s002.csv--MAPK_signaling_pathway
Genes (129): AKT1 AKT2 AKT3 ANGPT1 ARAF ARRB2 BDNF BRAF CACNA1C CACNA2D1 CACNA2D3 CACNB3 CACNG7 CASP3 CDC25B DAXX DUSP1 DUSP16 DUSP2 DUSP5 DUSP8 ECSIT EFNA4 EGFR ELK4 EPHA2 ERBB2 FGF2 FGF5 FGF7 FGFR2 FGFR3 FLNA FLNB FLNC FLT1 GADD45A GADD45B GNA12 GNG12 GRB2 HRAS HSPA1A HSPA1B HSPA2 HSPA8 HSPB1 IKBKG IRAK1 IRAK4 JMJD7-PLA2G4B KITLG KRAS MAP2K1 MAP2K2 MAP2K4 MAP2K5 MAP2K7 MAP3K11 MAP3K14 MAP3K2 MAP3K20 MAP3K4 MAP3K5 MAP3K6 MAP3K7 MAP3K8 MAP4K2 MAP4K3 MAPK1 MAPK12 MAPK14 MAPK7 MAPK8IP3 MAPK9 MAPKAPK2 MAPKAPK5 MECOM MET MYC NF1 NFKB1 NFKB2 NGF NLK NRAS PAK1 PAK2 PDGFA PDGFRA PGF PPM1A PPP3CA PPP3CB PPP3CC PPP3R1 PPP5C PRKACA PRKCA RAC2 RAC3 RAF1 RAP1B RAPGEF2 RASA1 RASA2 RELA RPS6KA1 RPS6KA3 RPS6KA4 RPS6KA5 RPS6KA6 RRAS2 SOS1 SOS2 SRF STK3 STMN1 TAB1 TAOK1 TAOK2 TEK TGFB1 TGFB2 TGFBR1 TGFBR2 TRAF2 VEGFA VEGFC

Column: ACEL-25-e70796-s002.csv--Neuroactive_ligand-receptor_interaction
Genes (33): ADORA2B ADRA1D BDKRB1 BDKRB2 C5 CHRNA5 CHRNB1 EDNRA F2R F2RL1 F2RL2 GABRA5 GPR156 GRIA3 GRIN3B HRH1 MC1R MC4R NMB NR3C1 OXTR P2RY11 P2RY6 PARD3 PENK PRSS3 PTGER3 PTGIR S1PR1 S1PR3 SSTR1 TBXA2R TSPO

Column: ACEL-25-e70796-s002.csv--Protein_processing_in_endoplasmic_reticulum
Genes (108): ATF6B BAG2 BAK1 CALR CANX CAPN1 CAPN2 CKAP4 CUL1 DDOST DERL1 DNAJA1 DNAJB1 DNAJB11 DNAJB12 DNAJC10 DNAJC5 EDEM1 EDEM2 EDEM3 EIF2AK3 EIF2AK4 EIF2S1 ERLEC1 ERN1 ERO1A ERO1B ERP29 FBXO2 GANAB HSP90AA1 HSP90AB1 HSP90B1 HSPA1A HSPA1B HSPA2 HSPA5 HSPA8 HSPBP1 HYOU1 LMAN1 LMAN2 MAN1A1 MAN1A2 MAN1B1 MAP2K7 MAP3K5 MAPK9 MARCHF6 MBTPS1 MBTPS2 MOGS NFE2L2 NGLY1 NPLOC4 NSFL1C P4HB PDIA3 PDIA4 PDIA6 PREB PRKCSH RAD23A RAD23B RBX1 RNF5 RPN1 RPN2 RRBP1 SEC13 SEC23A SEC23B SEC24A SEC24B SEC24C SEC24D SEC61B SEC63 SEL1L SELENOS SIL1 SKP1 SSR2 SSR3 SSR4 STT3A STT3B STUB1 SYVN1 TRAF2 TRAM1 TUSC3 TXNDC5 UBE2D3 UBE2G1 UBE2J1 UBE2J2 UBE4B UBQLN1 UBQLN4 UBXN1 UBXN4 UBXN6 UFD1 UGGT1 UGGT2 VCP WFS1

Column: ACEL-25-e70796-s002.csv--Proteoglycans_in_cancer
Genes (99): ACTB ACTG1 AKT1 AKT2 AKT3 ANK3 ARAF ARHGEF1 ARHGEF12 BRAF CAMK2D CASP3 CAV1 CBL CD44 COL1A1 COL1A2 CTTN DROSHA EGFR EIF4B ERBB2 EZR FGF2 FLNA FLNB FLNC FN1 FZD1 FZD2 FZD4 FZD6 FZD7 FZD8 GPC1 GRB2 HBEGF HIF1A HRAS HSPG2 IQGAP1 ITGA5 ITGAV ITGB1 ITGB3 KRAS MAP2K1 MAP2K2 MAPK1 MAPK12 MAPK14 MET MSN MYC NRAS NUDT16L1 PAK1 PDCD4 PDPK1 PIK3CA PIK3CB PIK3R2 PIK3R3 PLAUR PLCG1 PPP1CA PPP1CB PPP1R12A PPP1R12B PPP1R12C PRKACA PRKCA PTCH1 PTK2 PXN RAF1 RDX RHOA ROCK1 ROCK2 RPS6KB1 RPS6KB2 RRAS2 SDC1 SDC4 SMO SOS1 SOS2 TFAP4 TGFB1 TGFB2 THBS1 TIMP3 VAV2 VAV3 VEGFA WNT2B WNT5A WNT9A

Column: ACEL-25-e70796-s002.csv--Regulation_of_actin_cytoskeleton
Genes (110): ACTB ACTG1 ACTN1 ACTN4 ACTR3 APC ARAF ARHGAP35 ARHGEF1 ARHGEF12 ARPC1A ARPC1B ARPC2 ARPC3 ARPC4 ARPC5 ARPC5L BAIAP2 BCAR1 BDKRB1 BDKRB2 BRAF CFL1 CFL2 CYFIP1 DIAPH1 DIAPH2 DIAPH3 DOCK1 EGFR ENAH EZR F2R FGD1 FGF2 FGF5 FGF7 FGFR2 FGFR3 FN1 GIT1 GNA12 GNG12 HRAS IQGAP1 IQGAP3 ITGA10 ITGA3 ITGA4 ITGA5 ITGA6 ITGA7 ITGAE ITGAV ITGB1 ITGB3 ITGB4 ITGB8 KRAS LIMK1 LIMK2 MAP2K1 MAP2K2 MAPK1 MSN MYH9 MYL5 MYL9 MYLK MYLK4 NCKAP1 NRAS PAK1 PAK2 PAK4 PDGFA PDGFRA PFN1 PIK3CA PIK3CB PIK3R2 PIK3R3 PIKFYVE PIP4K2C PIP5K1A PIP5K1C PPP1CA PPP1CB PPP1R12A PPP1R12B PPP1R12C PTK2 PXN RAC2 RAC3 RAF1 RDX RHOA ROCK1 ROCK2 RRAS2 SOS1 SOS2 SSH1 TMSB4X VAV2 VAV3 VCL WASF2 WASL

Column: ACEL-25-e70796-s002.csv--Salmonella_infection
Genes (120): ABI1 ACBD3 ACTB ACTG1 ACTR1A ACTR1B ACTR3 AHNAK AKT1 AKT2 AKT3 ANXA2 ARF1 ARL8A ARL8B ARPC1A ARPC1B ARPC2 ARPC3 ARPC4 ARPC5 ARPC5L BAK1 BIRC2 CASP3 CSE1L CXCL8 CYFIP1 CYTH1 CYTH2 DCTN2 DCTN3 DCTN4 DNM2 DYNC1I2 DYNC2H1 DYNLL1 DYNLRB1 DYNLT1 EXOC4 EXOC5 FADD FHOD1 FLNA FLNB FLNC GAPDH GCC2 GSDMD HRAS HSP90AA1 HSP90AB1 HSP90B1 IKBKG IRAK1 IRAK4 KIF5A KIF5B KLC2 KLC3 KLC4 KPNA1 KPNA3 KPNA4 M6PR MAP2K1 MAP2K2 MAP2K4 MAP2K7 MAP3K7 MAPK1 MAPK12 MAPK14 MAPK9 MYC MYL5 MYL9 NCKAP1 NFKB1 NOD1 PAK1 PFN1 PIK3C2A PIK3C2B PIK3C3 PIK3CA PIK3CB PKN1 PODXL RAB5C RAF1 RELA RHOA RHOG RHOJ RIPK1 ROCK2 RPS3 SKP1 STX10 TAB1 TAB3 TCF7L1 TIRAP TRAF2 TUBA1A TUBA1B TUBA1C TUBB TUBB2A TUBB2B TUBB3 TUBB4B TUBB6 TXN TXN2 VPS16 VPS18 VPS41 WASL

Column: ACEL-25-e70796-s002.csv--Staphylococcus_aureus_infection
Genes (7): C5 CFI KRT18 KRT19 KRT34 MASP1 SELPLG

Column: ACEL-25-e70796-s002.csv--Yersinia_infection
Genes (69): ACTB ACTG1 ACTR3 AKT1 AKT2 AKT3 ARHGEF1 ARHGEF12 ARPC1A ARPC1B ARPC2 ARPC3 ARPC4 ARPC5 ARPC5L BAIAP2 BCAR1 CXCL8 DOCK1 FN1 GIT2 IKBKG IRAK1 IRAK4 IRF3 ITGA4 ITGA5 ITGB1 LAT LIMK1 MAP2K1 MAP2K2 MAP2K4 MAP2K7 MAP3K7 MAPK1 MAPK12 MAPK14 MAPK9 NFKB1 PIK3CA PIK3CB PIK3R2 PIK3R3 PIP5K1A PIP5K1C PKN1 PKN2 PLCG1 PTK2 PXN RAC2 RAC3 RELA RHOA RHOG ROCK1 ROCK2 RPS6KA1 RPS6KA3 RPS6KA6 SKAP2 TAB1 TICAM1 TRAF2 VAV2 VAV3 WASF2 WASL

Column: ACEL-25-e70796-s002.csv--Coronavirus_disease
Genes (112): ACE ADAM17 C1R C1S C2 C3 CASP1 CFB CFD EGFR EIF2AK2 FAU FOS IFIH1 IFNAR1 IFNAR2 IL12A IL6 IL6R IL6ST IRAK1 IRAK4 IRF3 IRF9 ISG15 JAK1 JUN MAP3K7 MAPK1 MAPK12 MAPK13 MAPK14 MASP1 MASP2 MMP1 MX1 MX2 NFKB1 NFKBIB NRP1 OAS2 OAS3 PIK3CA PIK3R1 PIK3R2 PLCG2 RPL11 RPL12 RPL14 RPL18 RPL18A RPL19 RPL23 RPL24 RPL26 RPL26L1 RPL27 RPL27A RPL28 RPL29 RPL3 RPL31 RPL32 RPL34 RPL35 RPL36 RPL36A RPL36AL RPL37 RPL38 RPL39 RPL4 RPL5 RPL6 RPL7A RPL8 RPL9 RPLP1 RPLP2 RPS10 RPS11 RPS12 RPS14 RPS15 RPS15A RPS16 RPS18 RPS19 RPS2 RPS20 RPS21 RPS23 RPS24 RPS25 RPS26 RPS27 RPS27L RPS28 RPS29 RPS6 RPS8 RPS9 RSL24D1 STAT1 STAT2 STING1 TAB2 TBK1 TLR3 TLR4 TRAF6 UBA52

Column: ACEL-25-e70796-s002.csv--Cytokine-cytokine_receptor_interaction
Genes (73): ACKR3 ACKR4 ACVR1 ACVR1B ACVR2A ACVRL1 BMP2 BMP4 BMP6 BMPR1A BMPR2 CCL28 CD40 CSF2RB CXCL14 CXCL16 EDA EDA2R EPOR FAS GDF10 GDF11 GDF15 GHR IFNAR1 IFNAR2 IFNGR1 IFNGR2 IL10RB IL12A IL13RA1 IL13RA2 IL15 IL15RA IL16 IL17D IL17RA IL17RB IL17RC IL17RE IL1R1 IL1RAP IL20RA IL20RB IL23A IL32 IL33R IL36R IL6 IL6R IL6ST IL7 INHBB LEP LEPR LIFR LTBR MSTN PRLR TGFB3 TGFBR1 TGFBR2 TNFRSF10A TNFRSF10B TNFRSF10C TNFRSF11B TNFRSF14 TNFRSF1B TNFSF10 TNFSF12 TNFSF13 TNFSF13B TNFSF4
